Gene lists read by software from the paper's tables and supplementary files (Rummagene). Names were converted to human gene symbols, whatever the organism studied; row order is not kept.

Genes (371): CNKSR2 ZNF597 RBM25 FZD6 HECA MBNL3 HDAC9 MAST4 KIF21A HIPK1 GIMAP1-GIMAP5 SLC35D1 ZBTB41 SPAG9 CISD2 DNAJC18 C21orf91 ARPP21 FUT9 DDX21 SOCS2 RPGRIP1L AAK1 CCNT2 SYPL2 STOM ZBTB20 TENT4B IVNS1ABP PRP4K HOOK1 MAP3K7 UBE2J1 KIAA1549 CNTNAP4 TEAD1 SGTB HOMER1 DGKH TRPC6 ATP7A TRAK1 PNISR PAIP1 ZCCHC2 MAGED2 KCNA3 ANKRD33B EIF5A BRI3 MSL3 BPTF PLXDC2 DIP2B RPP25L SLC36A4 DNAAF2 PNLIPRP3 MTHFD2L CDC40 TXLNB DCUN1D4 DAAM1 ZNF770 CASK AFF4 TIPIN ZNF217 IGSF8 PCDHB9 PI15 SMAD5 MAN2A1 PUS10 ZBTB11 SMC4 CEP97 SSBP2 PLXNC1 PROX1 ZDHHC9 CAV2 VASH2 USP54 DISC1 TMT1A EIF3A GNA13 TRDN PIWIL1 RDX AFG2A PLCB1 CCSER1 PTPN20 PCDH19 UCHL5 TMED3 C3orf80 TNFAIP6 GJA1 RORA NDFIP1 IGF2BP3 ZNF460 TBC1D1 WNT5A BICC1 ZNF345 PDIK1L ATE1 MEIOC RGS18 SYNPR HOXD8 RAB11A SLC35B4 SLCO4A1 ARL1 SBDS PTBP3 SLMAP RAB30 PSG3 PDK1 SEC11C SGPP1 ASCL1 MTX3 KALRN PDZRN3 LRP4 CNTN1 RAB8B ZKSCAN8 PSG2 CD4 TSPAN12 MAP3K1 GTF2I GPC6 DSN1 TRIM5 LZTFL1 AHR ROBO1 LNPK LIX1L YTHDF3 PTPRF VRK1 SUCO UPRT BCL10 LATS1 KCTD6 NFATC2IP SLC38A4 G6PC1 GAPVD1 BCLAF1 SIKE1 TSPAN13 PDGFC ALG10B RAPGEF6 PSG5 GPRASP1 PTN IFT80 SCCPDH RAP2C CDIN1 QKI FCHSD2 NAB1 LRBA SGK3 TMX3 ANKRD28 GDPD1 NUS1 OPA1 PDE5A LMAN1 UTRN REPS2 HEMGN ABCD2 SLC25A36 SCUBE1 PTK2B CDC14A PIAS1 NEK7 RPL36A ARHGAP5 EXOC5 EIF2S1 KDM5B ID2 MB21D2 PTPN4 FN1 TTC39B HTR2C ATXN7 SHOX2 NCOA2 MFAP3 RYBP PABIR1 GOLGA3 TOX FEM1B ANKRD44 NCR3 NOX4 NRAS PTPN12 IMPA1 RNFT1 IRX2 API5 PTPDC1 ABCC10 ZMYM2 SP8 CYP7B1 MGAT2 CNOT6 PPHLN1 PNPLA4 CNTN5 ASTN2 ODC1 ARIH1 CCNG2 YWHAZ PHTF2 FAXC GIMAP5 AFDN SCAI TDG ARID2 SUCLG1 MAP3K21 ELAVL2 TBK1 UTP25 ANKS1B CD2AP RBMS3 IGSF3 MEGF9 NLRP11 FAM184A COL11A1 ZEB2 LRCH2 DPP10 CPSF6 GNB4 C2orf69 MGAT4A ARHGAP19 RNF169 PCNT CYFIP2 MBTD1 IGFBP5 LYRM7 DPP8 PRSS23 ZNF711 GPHN WDR17 SLC41A1 KIAA0232 SERINC1 ECT2 TMEM165 ST6GALNAC5 JAKMIP2 DUSP6 TRIP12 ZNF736 IKBIP BCAP29 BDNF ZDHHC21 BDP1 PRPF38B RIGI HIGD2A SATB2 NEDD4L CDH11 NAA30 JMY GCLM ETS2 CLDN8 ROCK2 ACTR3 ITGB8 TENT5A PACSIN2 CCDC141 UBN2 THAP2 KIF2A LRIG1 TMEM229A MIGA1 JAG2 C8orf44-SGK3 TSHZ3 PDC DYNLT1 MPC2 ARMC8 TMEM38B CDK12 SYT4 SPATA13 ATG4A AKIRIN1 ZFC3H1 PDLIM5 WNT16 IGIP MAP3K2 FAM13C ST3GAL5 MAD2L1 SCN5A LTN1 SPRED2 BCL7B NUFIP2 ORC4 SMARCAD1 NEO1 DOCK3 DNAJC25 GNB5 CHM CAST PTPRJ CLVS2 DMRTB1 ACVR1B PSMD14 RAB2A PPP2R2A ESR1 SLC38A9 RIC1 PIK3CA PDGFD BCL11A SUZ12 RAB12 AKAP1 CCNY APOL6 ATP11C BEND4 CAPRIN1
Column: media-9.xlsx-GENE_all-Unnamed_138
Caption: the total 64 miRNAs identified, 50 had targets commonly predicted by all three software (**Supplementary Table 7**)

Genes (114): CYB5B HOXA13 MBNL3 CMSS1 JAKMIP3 CNOT12 ITSN1 SHROOM4 BNIP2 PMM2 C16orf54 ZNF654 YAP1 SLC4A10 CYP2R1 OR4K13 PLEKHG4 TCF12 GRB10 TECPR2 GALNT11 NAP1L1 SPN FBXL3 UVSSA ASCL2 THUMPD1 ADIPOR2 POGLUT1 VWC2L TMC1 RIT1 IL24 LIN7A AKTIP EEIG2 TMEM268 TRAFD1 HMGCR TMEM229B CWF19L1 FAM184B PHYHIPL SLC4A8 COL4A4 ARPIN ERG HFE SKP2 ADIRF GK RPUSD3 ZNF660 CACNA2D3 PTPRT CCR1 SMPD3 PRSS50 PPP1R10 USF3 FOS SIM2 WDR7 KIAA0930 TMC2 AMMECR1L GRIA3 EIF5B ICE2 ABCD2 CD8B CHAF1A SLC23A2 SEC14L5 OR1C1 SMCHD1 SYNPO ASTN1 ADAM12 USP12 ZRANB3 DLL4 SLC24A4 ADIPOR1 RGS8 CYRIA UVRAG EVL COX7B AGO3 RBX1 NAA30 PIAS2 GPRIN3 ITGA9 ZNF550 CSRNP3 GASK1B TNRC6B ESYT3 CX3CL1 ABI2 NTPCR SESN3 CCL18 TGFBI LYPLAL1 SLC8A1 CD8B2 LRRC47 ZNF483 MARCHF6 MMS22L PFKP
Column: media-9.xlsx-GENE_all-Ov_miRNA_EV_47
Caption: the total 64 miRNAs identified, 50 had targets commonly predicted by all three software (**Supplementary Table 7**)

Genes (1569): PURA SCFD2 ZNF143 CFL2 PDE4DIP UBTD2 ZRANB3 PSMB2 KCNQ3 POLR3D XPNPEP3 SERPINA7 PPM1A SLC26A6 B3GALT1 OCLN PCGF6 PRR5L HBEGF PTEN SLC44A1 WDR37 VKORC1L1 ZNF292 CASP2 ADGRL3 TMEM200C RSU1 KYNU RETREG2 SFTPB AFDN RBM20 SRP19 MPC1 PANK3 PPARGC1B CPSF2 TMEM106B MROH5 SSBP2 NOG CEP192 PCDH18 MIA2 OTUD1 AASDH TPGS2 KCTD18 UBR3 SLC28A2 FAM114A1 PGM3 EFNB3 LMBR1 KIAA0040 CCT2 AP3S2 ACOT4 G3BP1 KIF5C CHMP5 HMG20A SPIN1 STXBP5 IL1RAP CEBPG PTBP2 CDH17 UBXN7 ZFP36L2 CCAR2 CMTM2 OFD1 MARCHF10 DZIP3 STC1 APOBEC4 VSTM5 DCUN1D3 UBE2V1 TNRC6B ZMYM2 SGCZ VPS4A REXO5 TAF9B ZNF26 DNAJC10 TGFA TMEM168 CEP15 SPATA6 CD80 KCTD16 SYNGR2 ATRX NXT2 WDR31 ASB7 GFRA1 ITGA1 LRRD1 UBE2Q2 FLRT2 PLOD2 ZNF555 PGAP1 C1orf198 DSC1 UBR2 PLS3 UHMK1 MPZL3 LYPLAL1 TIAM1 SGMS2 PDIK1L ISLR2 PRKCA LRRC8C ELL2 TTC7B CXXC4 CYRIA MARF1 DBT PDIA5 TADA2B ESYT3 METTL17 SYCE1 UBR5 RSBN1L SLC5A8 TCF12 LCOR DHX35 JADE3 SAMD12 ZNF136 SEC14L5 CUL4A MXRA5 DYNC2H1 SLC2A13 DNAJB14 TXNRD1 ZNF124 AGO4 NUP62 HYCC2 SGK3 FOXP2 CNGA1 FRK MARCHF6 IL2RA ZNF585B HDGFL3 VPS26A NHSL3 SDHB TRIM44 SSR3 CLVS2 FGF4 LEPR NOL4L WDFY3 PLEKHA1 C22orf42 ACSL4 TAF2 SCO1 AFF2 RELL1 AMMECR1L TSHZ2 CFAP97 FZD5 JAK2 PDE3B PPM1H ADAM12 ABCD2 KDM3B ZNF548 PLBD2 CWF19L1 SLITRK4 AGBL5 VPS13A ROCK2 GJA1 GALNT13 LNPEP SMIM17 C14orf39 ARID4B RPL22 ZNF717 SLC71A1 GPR156 TEX55 SAR1B GUCY1B1 THEMIS CLOCK FNDC3A CPSF7 MAGEB4 ITGA9 RBFOX2 AFF3 USP38 ARHGAP12 DCTN5 CCSAP NMI SLC7A14 CSRNP3 FAM151B FBXO25 LEKR1 POGK ATP2B4 KCNG3 DSTYK PRRG3 COPS4 EXOC5 ZNF641 TUBA1B CLEC6A WASF1 C9 RABGAP1L AP3B1 CWC27 ANKFY1 MAGI1 SHANK2 DPP8 MLANA ERCC6 TOGARAM2 CARD8 RYR2 KDELR2 HECW2 GOLGB1 LRFN2 USP25 MTX3 SLC1A3 TYRP1 FBXL2 PIEZO2 PRPF4 ZCRB1 NT5C2 GSTK1 STAG2 ARF3 NPIPB2 CD24 UNC13B GMFB MYLK4 STEAP2 SP3 ZNF462 RGPD8 GLS CSNK1A1 SOX2 TSPAN33 CLVS1 MAGI2 RERE SGPP1 PPIP5K2 TIRAP USP6NL UBE2QL1 RBL2 MLPH PDE5A BOLA3 RAB21 AP3M1 CYFIP2 YWHAZ ETV3 LMO7 HTR4 ZFHX3 ARRDC3 GPRIN3 MYL7 MUCL3 CEP164 TMTC4 SPX RPS6KA3 ARMCX5 N4BP2L2 KIAA1671 NRROS ARL10 GPC4 KAT6A TMEM11 KHSRP ERAP2 ALDH1B1 MAP3K15 VAMP4 RPS6KB1 MOSMO NRIP1 ATG2B ZNF85 SLC22A2 SPPL2A AFMID CEACAM1 CASP14 HHIP SORCS1 USP54 NUDT11 CDK5R1 DRAM2 CT45A2 IRAK3 SESTD1 NEDD4L DNAJC27 LANCL1 CLDN1 FUT8 MBNL3 B4GALT5 CADM2 RCAN2 CCL4L2 LEPROTL1 ASPH HUWE1 RAB6B MEI4 UBR1 XIAP SERPINB13 GPR180 AMD1 CAMK1 OVGP1 CCDC82 PPP2R3C MRPS10 TYW5 NPIPB11 GNAI3 SETD7 TPM4 RPS6KA5 FAXC NDST3 KIF26B DCBLD2 CEP85 SFTPA1 MIGA1 NDUFA10 USP49 PAK3 SLFN5 CHIC1 ABI2 ALYREF BLOC1S2 ITSN1 BRS3 WNT7A ATG14 PSD3 MIA3 LPCAT2 POLE3 PHTF1 VPS36 TLL1 SYAP1 SEPTIN7 NSD2 ABLIM1 RTL8B MBOAT2 TWNK SPRTN KLF12 UACA TRABD2A CAV2 KCNE4 BICD1 PABIR1 ONECUT2 CBX5 G3BP2 TBC1D22B CNNM2 PELI2 TBPL1 ZFP91 TMCC1 RBM48 TRIM58 DRC2 ADGRF1 KCNMB3 ESRRG ZNF268 NEUROD4 VWC2 SLC46A3 CREB3L2 NUP98 NUDCD3 HDDC2 SNAPC5 OPCML LIG3 CAMK4 CT45A5 MBD2 SMCHD1 SLC17A6 SRGAP1 ACER3 HMGA2 ZMYM5 PCDHA6 AP1S2 TGIF1 EIF3A CDH19 IKZF2 SLC6A5 CTTNBP2 CHST9 DCAF7 ARB2A SAMD9L PROX1 VPS35 PPP4R3B LDLRAD4 WAPL DGKH PSMD12 SMARCA1 ALPK1 TRIM35 SERPINB8 INPP1 SLC16A10 INTS14 IFT122 PRLR LIN9 IFT38 NABP1 ADK KCNAB1 TMEM26 FBXO42 BEX3 COL4A4 TMOD3 EPB41L1 C3AR1 BAG5 KLK13 IGFL1 FBXO15 ZNF19 KLF13 GDAP1 DYNLT1 GABRA5 ANGEL1 MBL2 RAG1 EIF5A2 RHBDL3 HELZ AFG1L RNF217 RDH8 BBOF1 VPS39 AKAP6 TOX ACOX1 TXNL1 RYBP RGR ZBED3 CEP120 USP6 RSPRY1 C5AR1 MIER1 TSPAN6 FARP2 PPP3CB C9orf40 SCIN SH3GLB1 MAP9 PAG1 SPRY3 HS3ST5 TMEM132B POP4 SLITRK5 KCTD9 EPHA4 CLSTN2 CMYA5 FUT9 PIK3CA YTHDF3 MYT1L KCNA5 RBM12B CDC42EP3 MED4 GNB5 POLR3A TRMT10A CCDC169 BEND6 HOXA9 KCNIP4 DDR2 FABP2 TRIM59 YWHAQ ZNF430 CYP4F3 MED13L IFT25 RASGRF1 EXTL2 SMIM15 ABI1 TEX15 MAP1B NFASC BAG2 INPP5E GNB2 TRDMT1 TMEM229B STON2 SLC39A9 SLC2A14 EIF4E3 ZNF660 ENAM TACC1 KAT2A CNOT6L LARGE1 LARP1 FAM120B GPR171 RIOK3 TMC2 CCL20 KDM1B CHST11 COMMD6 ZNF774 CLMN GLUL HNRNPR FADD HHAT EIF4E2 IER3IP1 SYNRG SLC30A8 IST1 GRID1 PRKD3 ZNF281 MS4A3 PCNX1 GRIN2A NBPF9 NEMP1 GOSR1 AAK1 PIAS2 SLC8A1 IREB2 SMC5 FGF12 PABPC1L2B SPCS3 ARIH2 PRKG2 ENTPD5 TRHDE ZNF664 MOSPD2 TMF1 ARPIN RAB27B RUNX2 ZDHHC21 SDR42E1 SRSF3 RRP15 NMRK1 PAK2 IL22 PDZD8 LRR1 CERT1 SOX6 RPRD1B SIKE1 SHROOM4 CTNNA3 GRIN3A OTUD7A RDX SESN3 DNAH8 ATF7 LRRFIP1 CDADC1 SREK1IP1 CLDN16 THAP12 ENAH GSKIP AP1G1 DDI2 TM9SF3 NUP50 FOXG1 MEIS2 ST18 RNF148 CAST NBPF15 SPRY2 NRG1 AP5M1 NBEA UFL1 PDE8B RASSF3 SREK1 KPNA4 RGS17 NEK4 BTBD7 CFLAR SPG21 COX18 NEGR1 SLC22A15 PUS7L SMAD2 C6orf132 PTGER3 LMO4 EIF5B SLC20A1 CEP104 DOCK2 NRBP2 DAB1 MAN1C1 LIN7A COL1A2 SRGAP2 STOM MPP7 DPF3 ELAPOR2 CPLANE1 DAZ1 RBM47 SYT9 AKT3 NUCKS1 UQCC5 EMP1 NFIB TMX3 ADD2 SPATA31F3 MROH1 ACVR1C PPTC7 KLHDC10 LSAMP PRICKLE2 NRG3 CBL HFE ZNF891 HIGD1A ZSCAN25 SPDYA MTARC1 KIAA1958 RC3H2 NFAM1 LRRC7 COBL NSUN7 SORT1 PLXNA4 UGGT1 ZNF154 MEIS1 REL RAB29 COL21A1 GADD45GIP1 NDUFB9 BEND4 SERTAD4 SV2B GLIS3 TLCD5 PNPLA4 CYP2R1 B3GALT5 SPRED1 PPM1L ZNF772 CLCN5 TMEM161B TP53TG3F LIX1L ZNF655 ZBED11 ELOVL2 RAB1A BMP7 RPP14 LDB2 UBE2W NR2F2 TP53AIP1 ARHGEF38 NFIC OTUB2 TCEA1 HNRNPA0 ERBB4 ARHGAP20 ADCY9 ADAMTS1 CLINT1 CDC42SE1 TMEM38B PGR KCNK10 NIPAL2 PPP1R8 UGT8 RICTOR NUDT3 ABCA1 KRTAP8-1 ADAM30 B3GNT5 PA2G4 FAM204A CPEB4 KRAS LRRTM4 GRB10 NUCLEOLIN DPEP2NB PDE4D PIK3AP1 C5orf47 DIXDC1 TAF1B CMTR1 ANK2 GPM6B TREML4 RASA2 PHF14 NAIP TENM3 PTPRR OAZ2 RANBP9 UBE2D1 UQCR10 VCPIP1 KLF6 NFIA SLC39A10 RNF24 GUCY1A2 KALRN FPGT SNX18 RGPD6 RALGPS2 TRIM2 PPP1CC EFCAB14 UNC13C PABPC4L TMEM71 CHRM5 DSE ZBTB33 ILDR2 SH3RF2 DACH1 UNC5C SGTB TRERF1 PIAS1 ATF2 C11orf87 SLC13A2 C4orf33 ZNF285 POLR2K ELK4 NUFIP2 FABP4 PDCD7 CC2D2A SWSAP1 PRKAA1 HOOK3 RNF150 CIBAR1 IDI2 SCYL2 CCL28 MITF MCPH1 CXCL6 ZNF423 KCNJ15 EGFR PDIA6 SNAI2 WSB2 PRKN ATXN1 LY75 LOC128125822 GBP4 OSM PCDHA10 KCNJ6 ERLIN1 TRIM13 B3GALNT2 KCNMB2 WDR82 RAB3C MAX GPRC5A QTRT2 ICA1L KIF16B UBN2 AMER2 KRTAP4-12 ARHGEF9 GABRA4 NLRP10 CX3CL1 KRTDAP ACTN2 BMPR2 GMEB2 PLCB4 VLDLR ACSBG2 PI15 RASSF2 BRMS1L MCU H3-3A GABPA IGF2 AIG1 ASIC2 ADGRE2 ZXDB CTCF ACRV1 CSF2RB LPGAT1 CGGBP1 DPF2 KCTD21 TIPE3 FOXP1 HACD4 CCDC160 PDCD6IP DSC2 ZC3H6 EDA NRBF2 SMARCAD1 CHD6 MPLKIP ASXL2 GRM1 MCUB SPATA31F1 AK3 RAPGEF2 STS CYP17A1 GPR61 GATM KCNA2 SRPK2 NTRK2 TYRO3 PCSK1 MKI67 DNAJC5B CEP43 MAN1A1 DDX25 ZDHHC9 MOAP1 COPS3 YPEL5 COL15A1 PTPRM SIRT1 RGS5 SPATA2 ELAVL1 PTPN14 LPP APPL1 SEPTIN14 LRMDA PKIA TSLIG3B MAP2 GRIA2 HOMER1 ZSCAN31 RALGAPA2 RAB33A CD300LG BCAP29 SMAD4 EVX2 ZFP30 RBM23 SS18L1 MRPL42 RTKN2 OGFOD1 TRIM50 PEG3 NUDT21 CNTN6 RTP1 ACP6 SVEP1 RNF44 YAP1 MINAR1 C10orf90 TNFRSF9 TXLNA FXR1 ZNHIT6 GSK3B PEAK1 NAV1 ZNF436 GEN1 GALC CDK1 WDR26 LMOD1 ZBTB6 FNBP1L VCF1 FGF13 TRPC1 PABPC1L2A RIMBP2 ENTPD7 KIF6 PBK CCDC6 ZNF24 PPP2R2B ZNF709 TAF8 NCAM2 ADD3 TAGLN2 CCDC126 PAM ATXN7L3 PSMB11 SGPL1 KLHL27 DLG2 SNTB2 DOCK9 C1orf21 CNOT6 BRME1 CCBE1 CCR1 TNFRSF10D KAT7 MSI2 ATP10B SPATA18 SENP2 GPR139 SPINT4 CASC3 ALG10B OBI1 RSAD2 TBX18 CAMKK2 HIPK2 ZNF81 PLEKHH2 TAF4 BRWD3 PPP1R18 SEMA3A GCH1 FRS2 HNRNPK ORC1 CDKL5 STK17B BEND7 PDE1C IGSF11 ARHGAP39 PKHD1 MOB3B HSPA4L ESD GRIN2B MGAT4A SF3B5 IL33 NUTM2D DCAF17 GALR1 MED12L AVPR1A HELLS FCHO2 ZNF185 PTN TDRD6 ARL6 PLEKHF2 CNOT9 EPB41L4B ATP6V1G1 SHISA9 TBC1D31 POMK EPM2AIP1 EEIG1 IFT70B TMEM132C LHX4 ME2 NR4A3 POFUT2 GLIPR1 KCNH5 MAPK10 KIF13B ATP2B2 MBP FRMD3 TRMT5 ZNF382 TNRC6A SLC2A12 RAB8B NFAT5 ADAMTS17 NRIP3 NFATC2 CDH13 SCLT1 DDX10 KDM2B PARP9 NAA30 EPM2A CECR2 TP53TG3D ZC3H12C VGLL3 NIPA1 RASGEF1B RNF11 SLC16A7 PER3 ARHGAP32 NECAB1 GCSAML VASH2 GRM7 DAAM1 GNS MIB1 ADAMTS3 SYNE3 MFAP1 SGCD ADAMTS5 MRTFB TTC17 SSBP3 KPNA1 ACLY DUS4L BAZ2B TNKS2 INO80D FOS PCDH10 ANO3 ARL3 BUB1 ETNK1 DNAJC18 TMOD2 LAPTM4A ZNF583 RUNDC3B MTMR6 SSX2IP POF1B GPATCH2L APPBP2 TRIM52 FAM153A FCRL3 KMT2C HSBP1 WNK3 INMT LAMP5 RIPK4 TCF20 PCDH9 MAP3K12 TTL CCL4 BNC2 CNTNAP3B PDE12 CTAGE1 RO60 ITGA8 POU6F2 SLC23A2 SBSPON LILRB4 TRIM4 NFYC PPEF1 HTR2C KPNA6 SCN8A GATA3 SLC6A8 RAC1 PIKFYVE PIK3C2A TMEM154 PDE10A MTCL1 SHC1 PDK1 ZBTB4 DOCK3 ITFG1 RORA TK2 GNAQ CCSER2 MRPS18C PCNX4 GNRHR ARIH1 BMP5 ITGB6 DPYSL3 ACSBG1 MGAT4C SLC26A3 MON2 NF1 CHMP1B ZNF827 NHSL2 ZNF704 ENKUR ADGRG6 MKLN1 PTPRT SLC10A2 ANKRD17 CRHBP KIAA1549 ADIPOQ ETFBKMT ANXA5 SCRT2 ZNF429 RARB SLC4A8 EIF2S1 PNISR JAKMIP2 ATP13A3 IRX5 VAPB RMI2 NQO2 N4BP2 IL24 AGGF1 HAUS7 PAN3 DNM1L SUCLG2 TRPM3 TMEM134 NAPG TMEM182 FRMD4B RGS7BP RNF2 ZNF180 ZIC1 NTRK3 CALCOCO1 ZNF230 TMEM178B INTS6 CSDE1 PBX2 SLC31A1 STXBP4 CRYBG1 MAT2A ALDH1A2 SPICE1 NUMBL HECW1 TMEM14A OR12D3 NR2C2 FAR1 UBE2D2 RETREG1 RBAK GALK2 ANXA2R PLCL1 CREBL2 CHPT1 XPO4 COG2 HTR1F MYO6 KCNC4 SORL1 DOP1B HNMT PLXDC2 KCNMA1 HSPE1 DNAJC28 ADIPOR1 ZNF597 ZBTB10 MRPS5 TRIM71 SPAG9 DAZ2 CAND1 KLHL13 ROPN1B RAD23A ZFYVE28 TNFAIP8 TLCD4 PTPN2 ZNF431 ENOSF1 TLR3 DESI2 PTPRD TMTC1 BCL2 CPLX2 AIPL1 NOL8 LRRTM3 ZNF12 STUM MMP16 SFT2D2 DPH6 CCDC25 TEFM PRR14L SLC6A4 SPATA33 EDC4 PRUNE2 SKIL SERTM1 ADGRF5 UBE3D DNAJC21 XRN1 DGKI BCL7A DEFB132 MAP2K1 FAM184B MSRB3 VWDE RELN HACE1 RBM28 DEDD VMA12 SLC26A9 SPRYD4 SATB2 TMEM41B RIT1 RIMS2 GPR155 SNX2 OSTN DSCAM POGLUT3 HELB GALNT1 PEX1 SOX11 MCUR1 DOCK7 NT5DC1 NPY1R FMR1 C1orf174 FNDC5 SHPRH UTP15 PCDH17 ZNF746 SMURF2 NUDT6 LRP12 ZBTB39 SNRK UBIAD1 SEC31A RBM4B CDK14 UTS2B NUFIP1 THOC2 WIPF3 HERC6 UBE2H ZDBF2 MCMDC2 ADA2 ATP8B4 CCND2 TNFSF15 FBXO21 NR6A1 PTPRE XKR4 STEAP3 CNTN2 ADAM23 GRK6 PRKAB2 PTAR1 HSD17B13 PLA2R1 ASTN1 SAYSD1 GRIK4 SLC2A3 PPIE CNKSR3 SMOC2 ZBTB35 PTPRG PRRC2C SRFBP1 NEMP2 UVRAG RGS8 CREB1 AGO3 RHOT1 PAX6 CCDC91 TGS1 ADAM7 AMOT TFEC BRD3 TCEANC2 TM9SF2 R3HCC1L SEPTIN8 AKTIP MYH10 NRSN1 BZW1 HDAC2 TGFBR3 DIPK1A CD2AP ARHGEF6 CEP20 ATP8A1 NME9 BTN1A1 CNDP1 CSRNP1 IMPACT PRNP ZNF66 RBPMS IL6ST IFT54 BMAL2 MMP25 EIF4E FMN2 MBOAT4 SLC35E2B FERMT1 ATP11C CCDC32 ATXN3L ELF2 CDS2 PAPPA CCDC179 SHISA6 SPAG8 TPD52L3 PLCXD3 PHC3 KAT6B SYT16 STX16 LHX8 METTL2B SRSF10 APBB2 NOVA2 RAP2B MEF2C IL10 SRSF6 ATP10D RBBP9 PLAG1 TFRC CCL18 MYSM1 ADAM22 AMDHD1 EVI5 CD226 ZNF425 KLRD1 ZBTB21 KCND1 TP53TG3E SCN3A RGPD2 WWC2 TAF12 SEC23A PJA2 SH3KBP1 SERP1 RALYL TJP2 CREBRF KBTBD8 FGF14 RIMKLA MORN1 UBL3 GOLGA1 LAMP2 ANKRD34B ZSCAN18 SCAND3 BTBD1 RAB30 INTU GLRA3 WSB1 FGFBP3 SMARCA2 KIZ DCTN4 EVI2B RAB11A METTL2A ZNF451 GNG4 PTGR2 ZNF200 SFTPA2 RRM2 VAV3
Column: media-9.xlsx-GENE_all-Unnamed_140
Caption: the total 64 miRNAs identified, 50 had targets commonly predicted by all three software (**Supplementary Table 7**)

Genes (607): LEPROTL1 JAK2 SLC5A7 RASGEF1B NOG DCAF16 C2CD4A ADAM22 NUDT11 ZNF26 UBIAD1 EVI5 FAM120B DTD2 CNOT6L PLPPR5 SCFD2 SRSF3 USP9Y HSPE1 BLOC1S2 KDM1B MPLKIP TGFA ADAM30 SP3 SYT9 PDE10A SLC6A8 MAP1B HTR1F TMEM14A ZNF425 RGS7BP ABCA1 POF1B SCLT1 METTL25 FOXP1 KCTD18 POFUT2 JADE3 LGI1 IDI2 PHYHIPL WDR31 SARNP SRGAP2 KPNA4 NFATC2 VAMP4 BAZ2B APBB2 DPEP2NB IFT81 NFYC MMRN1 GUCY1A2 ITPRIPL2 OAZ2 AP1G1 PA2G4 FOS CCDC25 TM9SF3 CDH13 SOX30 RDH8 LEPROT ZNF681 STK17B GLS MIA3 SPRY3 ARL15 CBL KRAS NAA30 BTBD7 TGFBR3 ZC2HC1A NGLY1 HDLBP HS3ST5 IGSF11 ATP6V1G1 LATS1 ZNF704 COL21A1 CDH19 RANBP1 SLC2A3 CD93 ZNF626 SORCS1 PAK2 TMEM182 SESN3 C9orf40 CXXC4 RNF39 KCNAB1 PCDH15 VPS26A TM9SF2 IRX5 SLC8A1 RSL1D1 APOBEC3H MBTD1 RNF44 OVGP1 ELOVL2 SERINC3 MGAT5 CETN1 TMEM178B CLEC6A PTGR2 RBBP9 OSBPL3 ZBTB21 ZFP82 GFRA1 GDAP1 HDAC2 CECR2 ELL2 IMP4 RAD21 DCUN1D2 TMOD2 PPP1CC TMPRSS11B CCDC102B CHIC1 CTTNBP2 ADAMTS1 SEZ6L CCDC126 ATXN3 DYNLT1 ELK4 DHX35 LPP NRBF2 RAB11A EPGN DSC2 ZNF185 PCSK5 PRRC2C CHM GALNT13 SWSAP1 IKZF2 EIF5B XPO4 IL1R1 LRP8 ATP13A3 DIPK1B HNRNPK ALYREF PTN KRTDAP LIN9 ERMN HIGD1A ZNF664 NBN USP13 SACK1B PCTP PPDPFL PSMD12 CAPZB FAR1 CLCN5 RBM45 TACC1 YPEL5 MSH2 STRN FAR2 CCDC169 PDK2 DCLK1 UBE3A COG2 PEDS1-UBE2V1 PLTP KCTD9 UBN2 TRPM8 RAB3C OTUD7A TGIF1 STAG2 HNRNPU R3HCC1L HAPLN1 BEND6 EFCAB5 HDAC9 HNMT IL22 NRG3 DNAJC21 CAMK1 ATP11C KALRN NR4A3 PPP1R18 KRT6C PTPRD SMARCA2 AFF2 RORA PLAG1 TMEM26 RIOK3 EPC2 SENP2 RETREG2 CCBE1 ZNF292 IL33 SRSF10 CSPP1 SLC2A14 SELENOP ATP2B4 PDK1 BMP7 DCHS2 FOXF1 AGGF1 UFL1 ZBTB20 TADA2B PAFAH2 PIAS1 SLC2A12 RPP30 BCL11A GALC WAPL SIRT1 ITGA9 CLINT1 CTCF FCHO2 ARID4B ZFHX3 SCML2 TMEM168 TRIM50 ERAP2 CDK14 LRAT SPOCK3 DBT TFEC API5 NTRK2 FRMD3 G3BP2 LDB2 PEG3 LRRC7 NFIA ARB2A PRDX1 ATP2B2 ZBTB35 GNAQ LHX4 SAMD7 RSAD2 TENM3 DISC1 SMC5 ASTN1 WSB2 SVEP1 LMOD1 AK3 TINAG IFT54 AFF3 RHOT1 ADAMTS17 INPP5E SYF2 PTBP3 MPC1 SLC7A11 RIMKLB RAB1A QTRT2 CYP17A1 LRRTM4 EFNB3 DLGAP1 B4GALT5 GABRA4 CCL20 CD2AP ATP8B1 GPR15 DESI2 LHX8 USP12 SLC23A2 TCF12 PLXNA4 LRP12 ATRX KHDRBS3 GABPA ZIC1 SRGAP3 CCSER1 SHOX GEN1 IL6ST REL CFL2 NHSL3 MYSM1 ERBB4 RNF2 UBR2 CCDC6 UGT2A2 ETNK1 CYB5B SERP1 DPF3 AFTPH EXOC5 ZNF257 ZNF366 BMPR2 B3GNT5 MED12L N4BP2 TAGLN2 FRMD4B FZD5 PBK CAMKK2 PPP4R3B NEUROD4 ATXN2 ATP10B TJP2 ABI1 RPRD1A MAP4 UEVLD HDDC2 PELI2 SMARCAD1 ZSCAN25 TCEA1 WWC2 ZNHIT6 ZNF519 UGT2A1 PRKAA1 SAFB2 BRWD1 SHC1 AFDN RAB29 OGFOD1 STAR SGPP1 GALK2 JMJD1C DENND4C TK2 OTUD1 SLC35F3 NEU3 MAGI2 ZMYM2 LUC7L TSHZ2 CDK2AP1 GRIA2 LSAMP BAG5 SPATA4 ZFYVE28 COL4A4 MYH10 LTBP4 PPARGC1B MFSD8 ANXA2R LHFPL2 STEAP2 DDX3X BCAP29 KDM2B C1orf21 GLIS3 PTPRS CREBZF PTAR1 SLC4A5 FNBP1L FILIP1L MOAP1 CPLANE1 PANK1 GRM1 RTKN2 GCM2 VAV3 SLFN13 USP2 ESYT3 UBE2D1 NPY1R CHMP5 FRK ABCC12 TUT4 PCLO ARPIN IMPACT PCNX1 ZBTB10 ADAM7 MINAR1 NAPEPLD SLC6A5 SHE TBPL1 SLC6A4 C10orf90 DKK3 NEDD4L PPIP5K2 MAN1C1 DCDC1 SEC23A PAPPA GNAI3 CD80 HDX AMOT HAPSTR1 PNISR HOOK3 PGAM1 BRMS1L POPDC1 GBP3 IGF1 ADK RAC1 SYNRG PCDHGA11 SH3BP5 COG5 NUFIP2 MON2 UBL3 WDR26 RANBP9 YWHAQ NUFIP1 KCNE4 TPM4 SLC26A3 RCN2 ACSL4 TSLIG3B TMEM38B KPNA6 SAMD9L POC5 PDK3 PROX1 RAB33A FMR1 MBOAT4 RSBN1L OFD1 CDC25B SPIRE1 GNB2 ZNF180 GRM7 SRGAP2C PRICKLE2 ZC3H12C COL19A1 TNFRSF19 DCAF4L2 GPR161 COX20 SIKE1 EIF4E3 HECW2 MRTFB TYMS UBE2V1 CASP3 PIK3CA JAKMIP2 KPNA1 PTEN MAGI1 SCO1 CCAR2 GLIPR1 PDZD8 ARHGEF9 ATXN1 CLDN1 MEF2C TLR3 HOXA10 MBNL3 ORC1 SMAD2 CARD8 SH3KBP1 CAPRIN1 NAIP ZNF827 SBSPON CSNK2A2 PEX1 CCL28 NR6A1 ZFAND6 MIER1 ADAMTS3 TMF1 POLR2K ENTPD7 ZNF451 DYNC1I2 LANCL1 INO80D ZNF772 SLC7A14 TWNK ROCK2 RYR2 KCNIP4 ELAPOR2 HOMER1 FGF12 PDE6A UBE2D2 CREB1 FGF13 TUBA1B ADCY9 PCDH18 RIT1 MT1A DSG1 MROH5 MIGA1 TEDDM1 ANKRD13A SMNDC1 UACA CCDC88A DOCK7 VDAC2 RIMS2 RAB27B KHSRP CSRNP1 SORL1 STOM SLC38A2 PGM2L1 SKIL PCDH10 SPRED1 DCBLD2 CCT2 FAM76A EIF5A2 GRK6 PLEKHF2 MAP2 CAND1 ACER3 SH3TC2 CS HSPA12A SHOC2 KBTBD8 NHS CEP15
Column: media-9.xlsx-GENE_all-Unnamed_141
Caption: the total 64 miRNAs identified, 50 had targets commonly predicted by all three software (**Supplementary Table 7**)

Genes (75): TEKT3 TMEM62 NOS1 CCM2L TCF21 XRCC2 TOP1MT SLC31A2 TRABD2B MAST3 ZDBF2 TRMT1 OR14J1 KPTN NFE2L2 PPARGC1B SAP30BP ANK3 ITGA3 RHOT2 TRIM15 MCM2 ZBTB7B MAN2C1 FGF4 SECISBP2L GLI2 NAT16 RWDD1 KY ABR HM13 FAH PHF24 CA5A DNAJC13 CHST6 SYS1 ATP8B3 SMAD2 RELN MRPL13 POMT2 KLF7 HEATR6 SEMA4F CDON GANC BRPF3 SIGLEC10 FBLN1 PPIE PARL DENND2B CNTN2 HERPUD1 RNASEH2B EPN1 R3HDM4 INSYN1 SRSF3 AMER1 ATG3 B3GNT6 MON1B SPG7 HYCC1 PTPRM PLIN4 HSD3B7 SOS1 ZNF362 NAGK ATP13A4 CELF1
Column: media-9.xlsx-GENE_all-Ov_miRNA_EV_48
Caption: the total 64 miRNAs identified, 50 had targets commonly predicted by all three software (**Supplementary Table 7**)

Genes (15): ZFYVE1 ZNF141 MAGEE1 EIF4E GNAS TIPARP DMPK TBC1D31 ATP2B4 NUTM2D ADCYAP1 PTCH2 NLGN3 FAM107B SMC4
Column: media-9.xlsx-GENE_all-Unnamed_143; media-9.xlsx-GENE_all-Unnamed_146
Caption: the total 64 miRNAs identified, 50 had targets commonly predicted by all three software (**Supplementary Table 7**)

Genes (12): KCNC2 BEAN1 POF1B MMP28 MSL1 HSD3B7 GPC6 ELAVL3 MID2 R3HDM4 SPRYD3 TAF8
Column: media-9.xlsx-GENE_all-Unnamed_144
Caption: the total 64 miRNAs identified, 50 had targets commonly predicted by all three software (**Supplementary Table 7**)

Genes (10): BAIAP2L1 SCML4 SLC25A23 LSM8 ATRAID UBASH3A CYP2C9 DOT1L ANKRD44 USP10
Column: media-9.xlsx-GENE_all-Ov_miRNA_EV_49
Caption: the total 64 miRNAs identified, 50 had targets commonly predicted by all three software (**Supplementary Table 7**)

Genes (11): TAF1C LILRA1 EIF4G3 PAFAH1B2 LBP DSG3 MAGEE1 MOB1B RECK CCDC7 ELAC2
Column: media-9.xlsx-GENE_all-Unnamed_147
Caption: the total 64 miRNAs identified, 50 had targets commonly predicted by all three software (**Supplementary Table 7**)

Genes (283): PIGN ZNF880 PUDP CNTNAP3B NEK10 COL6A5 FAM167B CDH1 MPLKIP LIAT1 GRAMD1B AQR LZTS1 METTL16 DAPK2 SNX6 MMAA KIAA1755 GSTO2 CD34 TRMT61A SLC36A4 SHROOM4 MRPL42 CIB2 DIPK2B CELF3 CBL ZNF207 ZNF382 ZFP64 PCBD2 ORMDL3 XPO1 TERF2IP ZZEF1 TOMM22 SGCD AFG2A GPC6 PTCD2 POGK CNIH4 FMO1 OR7C1 TRPM2 IFNAR2 CENPL OR3A3 CHST11 AP1M1 KCNC4 BBS9 NCMAP PACS2 AK4 RNF215 APOBEC3F RABGAP1 SAMD14 SLC16A10 EIF2A CARS2 LRRC14 SHISA6 MICB ACOXL CIITA CIMIP5 IQSEC2 PRX ZC3H14 POLR1A SRGAP2B GP5 TAF5L SF3B3 PLEKHM3 ARL8A MCCC2 WDR19 CLSPN FZD4 RPAP2 BAG5 ELAPOR2 OSBPL10 GLRX RBM4 GNAO1 TPM3 CYB561A3 ADAMTS4 LONP2 SLC25A3 FKBP4 ZNF528 PCGF5 CNOT11 POLG2 ZNF766 CEP89 VAV3 SLC25A35 CHD2 RBM48 SFMBT2 KYNU BICD1 CASP2 SORD CHAT ZNF284 SERINC1 GABRA4 TRNT1 TSC1 SKP1 CCDC85C IRGQ GNG11 TRIM16 CA5B UTP11 SPSB1 NFATC2 RNASE11 SPATS2L RSAD1 LRRC37A3 DCUN1D5 GTSE1 PSMB2 CPSF6 CST9 SMIM36 STX5 MIMS1 SACK1F MGST3 FBXO45 THBS1 PSME4 ZBTB44 MTUS1 XKR7 AFG1L PCDH1 SATL1 ADGRF1 MRPL37 MTURN RNFT2 NCKAP1 SERPINA10 BMP2K VANGL2 SEL1L NDUFS7 ERI2 FKBP5 SEC22B ANK3 PSEN1 COG2 NRSN1 PPIP5K2 DKK2 ASTN1 KANK2 MAP3K6 PEDS1 KMT2C PRKX ARIH1 FMNL2 MTHFD2 SLC35F6 PCDHA5 POFUT1 NRAS GBP4 AUTS2 ADGRV1 CHRM2 ARSB ASB11 TMEM132B SARM1 OR1I1 ZNF19 SIK2 GNG2 AKR1C8 KIDINS220 CCDC191 KIF26B PCDHGB4 SLC2A3 CDC42 TAF11 WDR12 H3C6 TET2 TCIM ITIH6 ZDHHC21 FOXE3 ZDHHC3 IQANK1 BDH2 XRCC2 PDP2 CNOT9 LHCGR NSRP1 SLC31A2 FKBP11 PPM1L SERTAD1 RPL14 EMC3 MUL1 TNFRSF9 GRIN2A MAP1A PAICS PRPS1 TOR1AIP2 SLC8A1 SEC14L4 ASB15 STAG3 DTWD2 ANKRD11 SMARCE1 DTYMK KIRREL1 VGLL3 WDR3 SPAG5 KRT4 ZNF285 FLRT2 ULBP1 MAPK10 ZNF383 RAB19 EFCC1 CEP43 PRKN ZNF844 CACNA1C ZNF776 PXYLP1 SLC6A20 TM2D2 MRPS23 DENND5B DR1 POU2F1 BOD1L1 SEMA5A SCAND3 VPS53 ZNF805 APOL6 FLNB EHMT1 RMND5B ZBTB37 MRAS INSYN1 AQP10 TMEM92 NBR1 SSX2IP CSTF3 PDE1B PARVB HUNK SEC14L1 CLN5
Column: media-9.xlsx-GENE_all-Ov_miRNA_EV_50
Caption: the total 64 miRNAs identified, 50 had targets commonly predicted by all three software (**Supplementary Table 7**)

Genes (810): GPATCH8 SKA3 JADE2 NALF2 DLG2 RMND5B TRAPPC2 AGBL4 LCMT2 LSM5 DISP2 MEIS1 RNF148 B3GNT4 LARP7 IFT52 PNLIPRP1 SLIT2 TMED5 DCAF12L1 MPI ESRRG MPV17 DIS3L2 CPEB4 NUDT4 NUP50 QTMAN FOXE3 STXBP4 RBM39 CHST6 RAB5B NQO2 GRIN2A TPST2 GSDMC DNAJB12 DRC8 AP3B2 POU2F1 PGGT1B MRPL21 SLC44A1 XPR1 EEF1AKMT4 GINS1 SHISA6 SELENOH KANSL1L CTNS SNX11 NOS1 NAPB TRMT61A SYNGR2 SLC25A5 POFUT1 WHAMM AFMID RPL14 MOB3B PHKA1 ERI2 STK38 KNL1 ANKRD30B CARHSP1 NAA15 ZC3HAV1 RBM7 CHIC1 GEMIN7 TCTN2 PLAAT5 THRAP3 AMZ1 VIM LIPG ADIPOQ ZNF100 CCDC38 PHF3 GDPGP1 GRIP2 LRAT SMCHD1 PLEKHA3 CYTH3 TXNDC17 JDP2 SPRYD4 FBXO33 NANOG GFRA1 SLC22A11 GJA3 CNR2 HERC2 SEC62 DRC11 PRSS58 FAM217B PGPEP1 RPAP2 EHMT1 ZNF24 ZNF638 MYO18A PPTC7 ZNF608 ADGRE2 ZBTB25 S100A3 GSTA3 TAP2 SLC24A4 CABP1 SLC4A8 EOMES RMDN2 TTC7B NAA40 KPRP GLT1D1 CAMTA2 RNFT2 CDH1 SYNM POU5F1B SMARCC2 VPS33A EPHB2 UBE2W CXCL16 TNFRSF9 ASB7 CD47 CREBZF CLK3 TMEM234 ACAA2 CDX4 CS RNF130 SRGAP1 AMOT TSHZ3 EXOSC6 FBXO45 ANXA11 SEC22B CNOT11 PRRG4 PAXBP1 IGF2BP3 ITPRID2 NF1 RNF185 PICALM SCAI RFT1 KRTAP10-7 PDK4 TPM4 PLPBP COL11A1 NBPF20 TUBGCP4 SETD7 TAFA5 LRRC25 TCP10L FRMD8 RAB23 FAM78A PCNP AAK1 SYNGAP1 MEF2D UMPS ZNF329 TBC1D28 ZNF844 RBM28 BHLHE40 UPP2 SNX1 CFAP44 HPSE POLR1A ERG KDM3B RWDD2A ZIC3 GPATCH2L ZNF558 CYTH4 KREMEN1 CHST9 IFT140 SMAD7 DCDC1 TSPAN16 RPL37 ZNF710 TMEM215 FAM156A MKI67 ORAI2 MUC17 HCAR1 CCL22 LUZP1 SREK1IP1 LMX1A OPRD1 PLEKHA5 RBMS2 CEP85L DSE KRT40 APOO TLCD2 NFAT5 NRG2 THTPA GPR137 FIBIN HIF1AN ARHGEF19 RBM5 KLF6 CSF2RB TRIM44 SHH SRSF2 IFT122 FYTTD1 TEP1 AHCYL2 EYA3 UBAP2 MAGOHB TFDP2 ZNF506 FOXK1 SF3B3 PHLPP1 MARCKS MYO1D SRCIN1 SERPINE2 TRIM38 SIGLEC8 ST8SIA5 MGAT4C TNR CHD8 ERVFRD-1 CCDC85C TPK1 GABRG3 ARPP19 SEC14L4 SLC16A10 SIK2 MAML2 ZDHHC9 HDAC1 ASCC3 NSD1 PIGO ZNF793 APOBEC3C UNC13B FSTL1 SUPT7L WNT10B ACOT11 AK9 TET3 CLIC4 NFATC4 ARFGEF3 ERAL1 ZNF19 ARSB C10orf67 COLEC12 ZNF429 SLC39A3 KCNC4 ERCC2 STAT6 NAV1 LRRC9 CHST12 FLCN ARL10 HAUS5 LILRA2 EDRF1 MUC21 UBD TOMM5 NAALAD2 CACNA1C ZNF284 BMPR2 TCIRG1 GNAI3 ZNF773 KCND2 SF3B4 ERGIC2 TRMT6 HLA-DQA1 SLC3A1 SLC35H1 KLRD1 INTS6 GATD1 GATM LRRC10 TRIM72 HEMK1 LLPH EZH1 PCK1 CD34 INSL4 MYCBP2 GMNC SLC34A2 MAVS FSD2 CACUL1 NXN CCNB1 TIPARP TMEM161B NETO2 EXOSC9 CPSF2 PAG1 FBXO25 PRORP ATP1B2 PLAGL2 ZC3H14 TM9SF4 CXCR1 POLR3H USP34 MAF STPG2 CUL2 ZSWIM8 FGF13 IRGQ TSPY2 MMP7 ZNF143 SOCS7 HP1BP3 VAC14 PLXNA3 ATRX OSBPL10 PAEP CATSPER2 SFXN2 NKX6-1 ALKBH2 ZNF765 DMD EMC3 SPRY3 SKAP2 PDK1 BMP2K OLR1 PTPN9 KDM2B SPIRE2 SMG1 ANAPC15 XPNPEP3 ZSCAN12 MDM4 ADAM10 SLC5A5 NCAPG MTPN NTRK3 EPN1 UBE2J1 RAB30 KCNN3 SVIP NHSL2 SLITRK5 PEAK1 FLRT2 SLF2 MORC2 SERF1B ZNF69 NDUFAF2 MGA PIK3C3 FST NT5DC3 RAP1A PLAC8 NDUFB5 TSPY10 TRAPPC5 ZSCAN23 TMEM268 HDAC5 ZNF430 NBPF10 RORA ACOX1 ANTXR2 CYB561A3 NCKAP1L SARM1 DNHD1 PDP2 ING3 KIF21B DNPEP SMOC1 REPS1 VMAC BACC1 FBXO28 ZYG11B MITD1 ZC3HAV1L FGF4 EIF1AD ANKRD44 LGR4 CCNB2 CLN3 WDR12 ADCYAP1R1 LRCH3 H6PD TNRC6B AGO3 SDR42E1 SLC2A1 PLP2 MLLT1 SLC35B2 FMNL2 CR1 ABCC5 BEND2 RTL8B API5 COL1A2 CDKAL1 CTTNBP2 EPHA7 RNASE11 SMUG1 CIITA NHS THAP11 AP5M1 MMP16 SHISAL1 ACOXL SETX TMEM50B XYLT1 FIG4 CTNND1 ANKRD50 CHFR MRPL42 NCKAP1 NKAIN2 KLB UTRN RTP1 FITM2 CEP192 NBR1 ARIH1 PTPN1 STMN2 ETV7 THRA MICB SPAG16 CST9 MBL2 AFF3 RIMS3 EIF2AK2 KRTAP2-2 SCN3A TRIM71 SUPT20H ELP2 SERINC1 AK4 CNKSR3 PSME3IP1 CDH8 TAF8 XKR4 ATP8A2 PLXNA2 ARK2C HCN1 CSRNP3 CDC42SE1 KDM2A PI16 FAM167B CSNK1G1 RCOR3 CHRM2 COL21A1 POU2F3 FZD3 CUL4A SYT5 SYT2 WNK3 ZNF665 IKZF3 USP4 NCBP3 ZNF480 EFCC1 ARL1 ZNF716 SETD5 GDA RASAL2 FMO2 ZNF268 CD180 APOL6 HMGCR ZNF562 C3orf49 CSGALNACT2 SLC24A5 B3GNT3 NBPF14 IPCEF1 SYP ZNF891 RPS6KA5 GPRIN3 TANGO2 EMC10 ZNF585B VWC2L PARP9 UTP15 ZNF26 IL12RB1 CXCL9 HHLA1 ENTPD5 CA6 CAPN12 BAZ2A CREG1 CA5B ST3GAL2 NRG3 GRAMD1A STPG1 AQP10 HOOK3 AP1M1 FBXL5 ATP5F1A SLC29A4 TACC2 C4orf17 GFOD2 CHST3 SKOR1 TNFRSF8 LY6K ARL8A GSTO2 EXT1 C1orf21 MAPK9 SCN3B FAM20A BTBD3 SMC6 MRRF MRPS23 HEYL EFHC1 SERF1A TP53INP2 ZNF354C PCDH9 TCHHL1 NPLOC4 PLCB1 ADCY1 BICRAL TMEM65 CCDC179 MTAP ELOC RPL23 FBXO31 SLC23A2 VANGL2 AMIGO1 FRS2 GMNN TSHZ1 ITGA2 PPP2R3C HAPLN1 ITCH C9 PTPRG TMIGD1 KIF15 TSPAN14 PIGN GPX3 PLLP EFEMP2 RTN2 SEMA6D CBL FOXN3 ZNF639 GOLGA1 CHCHD5 LIG3 SMAD2 COG4 PEX26 ACKR5 STMN1 TASP1 NIT2 HYDIN SIK3 SEC22A LIX1L VWC2 WTIP VWA8 MOCS3 ACP6 SSBP2 PAICS BRK1 TRPC7 PRPF40A RBFOX2 UBE4B MTFMT RBM48 RPS20 IL17RD ANKRD17 PPM1H ZNF528 PIP5K1A TBC1D14 PTGS2 TMPRSS12 ZNF577 H2BC15 CETN2 ZNF44 MRNIP HMGA2 ZDHHC22 RNF41 BCAS4 MAP3K20 DCX BAALC TADA2A ZNF263 KNOP1 KMT2C FCAMR CPLX1 CSMD3 KCNJ6 MKNK1 CYB5R5 SV2C TM2D2 TNFRSF13C HLA-DOB NHLH1 CFH ATG13 MROH7 RCAN2 OTUD7B GNS TPST1 GRIN2B MBIP ZNF587 FAM161A ZMYM2 APOBEC3F RNF125 ADCK1 EEF2K GTF3C2 MGST3 TBCD PAK3 TENM4 MYO9A GFPT1 RHOH EIF4E MAPKAPK5 AP4S1 MAPK1 MAPK14 PRELP MEFV ZNF652 LOC124900286 CLIP3 TGFA USF3 ABHD4 ZNF253 TNXB MDM2 NCOR1 SMC4 SSR1 FAXC PSD4 TMEM138 SCUBE3 ZNF709 RPL15 CWC15 NR2F2 NCR3LG1 ILF2 SACK1F BICD2 NBPF1 ZKSCAN1 SNX6 TMC7 CEP89 ZNF787 ZDBF2 CEP43 HEXIM1 ZNF737 UBAP2L AQR DDX52 PKNOX1 FUBP1 C21orf91 CDYL NACC1 ADAMTS13 GTF2H2 NUCKS1 MEF2A UBA52 MTCL2 WIPF2 GLCCI1 CCDC32 BBC3 VPS53 RNF215 ZNF207 SEL1L TAF4 ADAMTS2 ATF7IP CPQ L3MBTL3 TIMM10B CFLAR LRRK1 SKIDA1
Column: media-9.xlsx-GENE_all-Unnamed_149
Caption: the total 64 miRNAs identified, 50 had targets commonly predicted by all three software (**Supplementary Table 7**)

Genes (110): PRKAA2 FRS2 CWC15 SNX9 WDR11 SPATA4 WNK3 RNF32 RNF185 SNX1 GSTA1 SPATA31D3 ARL6IP1 SYNCRIP COQ8A MAP1A ZNF90 CREBZF SLC31A2 PEA15 WTAP GSTA2 KDM2A MGA SNTG1 TBP ITFG1 KRT85 RPGR MAGOHB FBXO33 NEUROD4 TM9SF4 TENT5A PTPRB RD3L ZNF562 PLEKHM3 KCND1 LSM5 ARHGEF19 ACBD5 NDUFB5 MDM2 ASB7 TTC13 TRIM58 EPHA7 S100A3 NRG1 ZNF143 RBM4 BRK1 MPDZ TDRD15 ZMYM2 SGCZ SLIT2 ZNF577 MYT1 SRBD1 TMEM45A FBXO45 MAP7 MBTD1 PLP2 RWDD2A SLC44A1 DIP2A KRTAP10-7 SP6 ZSWIM8 PPIB CPSF7 A1CF ZSCAN23 RAB18 FOXN3 RPL37 GSTA3 EEF2K IDI1 PCNX1 ADCYAP1 ACOX1 TXNDC17 NUS1 PPTC7 MTMR7 JPH1 TENM1 KRT71 ZNF558 GIT2 GFOD2 PSENEN MYT1L NPNT ITIH6 PHLPP1 UBE2J1 RABGAP1L SF3B4 UBP1 KRTAP2-2 DISC1 GPATCH2L TUBGCP5 CLMN UBE2W
Column: media-9.xlsx-GENE_all-Unnamed_150
Caption: the total 64 miRNAs identified, 50 had targets commonly predicted by all three software (**Supplementary Table 7**)

Paper: PMC10245807 (part 15 of 20)
